Paper: PMC5979639
Gene lists read by software from the paper's tables and supplementary files (Rummagene). Names were converted to human gene symbols, whatever the organism studied; row order is not kept.

Column: EVA-11-593.nxml--Gene_abbreviation
Caption: SNPs from the entire dataset were found in **5**  The 30 SNPs and corresponding functional annotations found at the union of the top 10 SNPs of each of the six LFMM test. SNPs are ordered by genomic position. “na” means that the SNP was in an intergenic regionCUL4AFRMD4AXRN2RPS6KA2naSLC25A43FANCMCPXM2TCERG1LACKR3LOC107208051PRSS56CUX1CAMTA1
Genes (12): CUX1 CPXM2 FANCM CAMTA1 PRSS56 ACKR3 TCERG1L CUL4A XRN2 RPS6KA2 FRMD4A SLC25A43
